Paper: PMC11209205
Source: Rummagene, which extracts columns of genes from supplementary tables. Genes are given as human symbols even where the study used another organism, and not in the table's order.

Column: jamapsychiatry-e241453-s002.xlsx-eTable12-Unnamed_6
Genes (188): AATF ABCC1 ABCC6 ACACA ADAP2 AIFM3 AKAP10 ALDH3A1 ALDH3A2 ALDOA ALKBH5 ARVCF ASPHD1 ATAD5 ATP2A1 ATPAF2 ATXN2L B9D1 BCR BMERB1 C16orf54 C17orf78 C22orf39 CCDC116 CD19 CDC45 CDIPT CDR2 CDRT4 CEP20 CLDN5 CLTCL1 COMT COPRS COPS3 CORO1A CRKL CRLF3 CTSC DDX52 DGCR2 DGCR8 DHRS11 DOC2A DRC3 DRG2 DUSP14 EEF2K EPN2 ESS2 EVI2A EVI2B EVPLL FBXW10 FIMP1 FLCN FLII GDPD3 GGNBP2 GGTLC2 GID4 GNAZ GNB1L GP1BB GRAP GRAPL GSC2 HIRA HIRIP3 HNF1B HS3ST3B1 IGLL5 INO80E KCTD13 KIF22 KLHL22 LAT LGALS9C LHX1 LLGL1 LZTR1 MAPK1 MAPK3 MAPK7 MARF1 MAZ MED15 MED9 MFAP4 MIEF2 MOSMO MPRIP MRM1 MRPL40 MVP MYH11 MYO15A MYO19 NDE1 NF1 NFATC2IP NT5M OMG P2RX6 PAGR1 PDZD9 PEMT PI4KA PIGW PLD6 PMP22 POLR3E PPIL2 PPM1F PPP4C PRAME PRODH PRPSAP2 PRRT2 QPRT RAB11FIP4 RAB36 RABEP2 RAI1 RANBP1 RASD1 RNF112 RNF135 RSPH14 RTN4R SACK1G SCARF2 SDF2L1 SDR42E2 SERPIND1 SEZ6L2 SH2B1 SHMT1 SLC25A1 SLC47A1 SLC47A2 SLC5A10 SLC7A4 SMCR8 SNAP29 SPECC1 SPN SPNS1 SREBF1 SYNRG TADA2A TANGO2 TAOK2 TBC1D28 TBX1 TBX6 TEFM TEKT3 THAP7 TLCD3B TMEM219 TNFRSF13B TOM1L2 TOP3A TOP3B TRMT2A TSSK2 TUFM TVP23B TVP23C TVP23C-CDRT4 TXNRD2 UBE2L3 UFD1 ULK2 UQCRC2 UTP6 VPREB1 VWA3A YDJC YPEL1 YPEL3 ZDHHC8 ZG16 ZNF280A ZNF280B ZNF74 ZNHIT3
